Paper: PMC11225014
Source: Rummagene, which extracts columns of genes from supplementary tables. Genes are given as human symbols even where the study used another organism, and not in the table's order.

Column: mmc5.xlsx-Proteins-Gene_Symbol
Genes (2358): A2M AAAS AAMDC AAMP AAR2 AARS1 AARS2 AARSD1 AASDHPPT AASS ABCA1 ABCA3 ABCB6 ABCB7 ABCC1 ABCC4 ABCC5 ABCE1 ABCF1 ABCF2 ABHD10 ABHD11 ABHD14A-ACY1 ABHD14B ABHD17A ACAA2 ACAD9 ACADM ACAT1 ACAT2 ACLY ACO1 ACOT13 ACOT7 ACOX1 ACSF2 ACSF3 ACSL1 ACSL4 ACSS2 ACSS3 ACTA1 ACTBL2 ACTG1 ACTL6A ACTN1 ACTN2 ACTN4 ACTR10 ACTR2 ADAM10 ADAM22 ADAM9 ADD1 ADISSP ADK ADPRS ADSL ADSS2 AFF3 AFG2A AFG3L2 AGL AGPAT2 AGPAT4 AGPS AHCY AHCYL1 AHCYL2 AHSA1 AIFM1 AIMP1 AIP AK1 AK2 AK3 AK4 AK6 AK9 AKAP12 AKAP8 AKAP8L AKR1A1 AKR1B1 ALB ALDH16A1 ALDH18A1 ALDH1L2 ALDH2 ALDH3A2 ALDH5A1 ALDH6A1 ALDH7A1 ALDOA ALDOB ALG5 ALYREF AMBRA1 AMD1 AMOT AMZ2 ANAPC1 ANAPC7 ANK2 ANKHD1 ANKLE2 ANKMY2 ANKRD28 ANKRD46 ANKRD54 ANP32E ANXA2 ANXA5 ANXA6 AP2A1 AP2A2 AP2M1 AP2S1 AP5S1 APEH APEX1 API5 APLP2 APMAP APOBEC3F APRT APTX AQR ARCN1 ARF3 ARFGAP1 ARFGAP2 ARFGEF1 ARG2 ARHGDIA ARHGEF40 ARL13B ARL3 ARL8A ARMC6 ARPC1A ARPC2 ARPC3 ARPC4-TTLL3 ARPIN-AP3S2 ASCC3 ASL ASNS ASPH ASS1 ASXL1 ASXL3 ATAD2 ATAD3B ATAD3C ATG16L1 ATG3 ATG4B ATIC ATL1 ATL3 ATP11A ATP13A1 ATP1B3 ATP2A2 ATP2B1 ATP5F1A ATP5F1B ATP5F1D ATP5IF1 ATP5ME ATP5MF-PTCD1 ATP5MK ATP5PB ATP5PD ATP5PO ATP6AP2 ATP6V0A2 ATP6V1A ATP6V1C1 ATP6V1E1 ATP6V1H ATP9A ATR ATXN10 ATXN2L ATXN3 AURKB B2M BABAM1 BAG1 BAG2 BAG6 BAIAP2L1 BAZ1B BBS2 BBS9 BCKDHA BCKDK BCL2L1 BCLAF1 BCOR BET1 BHLHE22 BICRA BIRC6 BKGD BLTP3A BLVRB BMPR1A BMS1 BOLA2 BOP1 BPHL BPNT1 BRAP BRCC3 BRD2 BRD3 BRIX1 BSG BTBD2 BTN2A1 BTRC BUB3 BUD13 BUD23 BYSL BZW2 C11orf58 C11orf98 C1orf35 C22orf31 C3 C4BPA C6orf89 CA2 CABLES1 CACYBP CAD CADM1 CALD1 CALU CAMSAP3 CAND1 CANX CAPG CAPNS1 CAPRIN1 CAPZA2 CARHSP1 CARM1 CARS1 CARS2 CASK CAV1 CBR1 CBS CBX3 CBX5 CCAR1 CCAR2 CCDC144A CCDC25 CCDC47 CCDC50 CCNA2 CCS CCT2 CCT4 CCT7 CCT8 CCZ1B CD151 CD46 CD47 CD81 CD83 CDC16 CDC20 CDC23 CDC37 CDC50A CDC6 CDC73 CDH4 CDH6 CDIP1 CDIPT CDK1 CDK11A CDK4 CDK5 CDK5RAP3 CDKN2C CDO1 CDYL CEBPZ CEBPZOS CELF1 CENPV CEP131 CEP170 CEP290 CERS6 CETN2 CFL1 CHAC2 CHD1 CHD4 CHD8 CHIC1 CHIC2 CHMP2B CHORDC1 CHPF CHTF18 CHTF8 CIAO1 CISD1 CISD2 CIT CKAP4 CKAP5 CKB CKMT2 CKS1B CKS2 CLASP2 CLDN12 CLINT1 CLN3 CLN6 CLPB CLPTM1 CLPX CLTC CLUH CMAS CMBL CMIP CMTR1 CMTR2 CNBP CNNM3 CNOT1 CNTNAP1 COG3 COL1A1 COL3A1 COL6A1 COLGALT1 COPA COPB1 COPB2 COPG1 COPG2 COPS2 COPS3 COPS4 COPS5 COPS6 COPS7A COPS7B COQ3 COQ5 COQ6 COQ7 CORO1A CORO1B CORO7 COTL1 COX4I1 COX6B1 COX7A2 COX7B COX7C COXFA4 CPNE1 CPNE3 CPNE8 CPSF1 CPSF2 CPSF7 CPT2 CRABP2 CRAT CREG1 CRELD2 CRIP2 CRK CRKL CRYAB CRYM CRYZL1 CS CSDE1 CSE1L CSNK1A1 CSNK1E CSNK2A1 CSNK2B CSRP2 CSTB CSTF3 CTBP2 CTCF CTDP1 CTH CTNND1 CTPS1 CTR9 CTSB CTSH CTXN1 CUL1 CUL3 CUL4B CUL5 CUL9 CUTA CUTC CUX1 CWC22 CXADR CYB561 CYB5A CYB5B CYB5R1 CYB5R3 CYCS CYFIP1 CYP51A1 DACH2 DAD1 DAP3 DAPK1 DARS1 DARS2 DBI DBN1 DBNL DCAF13 DCAF4 DCAF7 DCAF8 DCAKD DCK DCPS DCTN3 DCTPP1 DCUN1D1 DCUN1D5 DCXR DDAH2 DDB1 DDB2 DDI2 DDOST DDT DDX1 DDX17 DDX18 DDX19B DDX20 DDX21 DDX23 DDX24 DDX27 DDX31 DDX39B DDX3X DDX41 DDX42 DDX46 DDX54 DECR1 DECR2 DEGS1 DEK DENND2B DERA DERL1 DESI1 DGKK DHCR24 DHCR7 DHFR DHPS DHRS13 DHRS4L2 DHTKD1 DHX16 DHX29 DHX30 DHX36 DHX37 DHX9 DIABLO DIDO1 DIMT1 DIP2B DIP2C DIS3 DKC1 DLST DMAC2 DNAJA1 DNAJB11 DNAJB4 DNAJC10 DNAJC13 DNAJC2 DNAJC3 DNAJC30 DNAJC7 DNAJC8 DNAJC9 DNASE2 DNM1 DNM1L DNM2 DNPEP DNPH1 DNTTIP1 DOCK4 DOCK7 DPCD DPF2 DPH2 DPP3 DPP9 DPY19L1 DPY19L3 DPYSL5 DRAP1 DRC7 DRG1 DRG2 DROSHA DSCC1 DSTN DUSP11 DUT DYNC1H1 DYNLL1 EARS2 EBNA1BP2 EBP ECD ECH1 ECHS1 ECPAS EDARADD EDC3 EEF1A2 EEF1D EEF1E1 EEF1G EEF2 EFNB1 EHMT1 EI24 EIF1 EIF2A EIF2B1 EIF2B2 EIF2D EIF2S1 EIF2S2 EIF2S3 EIF3B EIF3C EIF3D EIF3E EIF3F EIF3G EIF3I EIF3K EIF3L EIF3M EIF4A3 EIF4E EIF4E2 EIF4G1 EIF4H EIF5 EIF5A EIF5B EIF6 ELAVL1 ELOB ELOC ELP1 EMC1 EMC7 EMD EME1 EMG1 EML3 EML4 ENAH ENO1 ENO2 EP300 EPB41 EPB41L2 EPHA7 EPHX1 EPN1 EPRS1 EPS15 EPS15L1 ERAP1 ERBIN ERCC4 ERGIC3 ERH ERLIN1 ERO1A ERP29 ESD ESYT2 ETF1 ETFA ETFB ETFDH ETHE1 EWSR1 EXOC4 EXOC5 EXOSC1 EZR FABP3 FABP5 FADS1 FAF1 FAF2 FAH FAHD1 FAM174A FAM20B FAM234A FAM50A FAM91A1 FANCD2 FANCE FANCI FAR1 FARSA FARSB FASN FASTKD1 FAU FBH1 FBL FDX1 FDXR FEN1 FERMT2 FH FHL3 FKBP10 FKBP1A FKBP3 FKBP4 FKBP5 FKBP9 FLNA FLNB FLNC FLOT2 FLVCR1 FMR1 FNBP1L FNTA FOXK1 FPGS FRA10AC1 FRMD4A FRYL FSCN1 FSD1 FSTL1 FUBP1 FUCA1 FUNDC2 FUS FUT8 G3BP1 G3BP2 G6PD GABARAPL2 GABPA GAK GALE GALK1 GALK2 GALNT14 GALNT2 GALNT7 GAPDH GARS1 GART GATAD2B GATB GBA1 GBF1 GCDH GCLC GCLM GCN1 GCSH GDAP2 GDI1 GDPD1 GEMIN4 GEMIN5 GEMIN8 GET3 GFPT1 GGCX GGH GINS3 GINS4 GIPC1 GJA3 GLA GLB1 GLE1 GLG1 GLO1 GLS GLUD1 GLUL GLYR1 GMDS GMPPA GMPPB GMPR2 GMPS GNAI1 GNAQ GNAS GNB1L GNB2 GNB4 GNG12 GNG5 GNG7 GNPDA1 GOLGA3 GOLGA7 GOLGB1 GOSR1 GPATCH2L GPATCH4 GPC4 GPC6 GPD2 GPHN GPI GPKOW GPM6A GPR107 GPRASP3 GPS1 GPX4 GRB10 GRB2 GRIPAP1 GRSF1 GSN GSTA4 GSTK1 GSTM2 GSTO1 GSTP1 GSTZ1 GTF2F2 GTF2I GTF3C2 GTPBP1 GTPBP10 GUK1 GXYLT1 GYS2 H1-0 H1-2 H1-3 H1-4 H1-5 H2AC20 H2AC21 H2AC6 H2AX H2AZ2 H2BC12 H2BC15 H2BC21 H3-3A H3-7 H3C15 H3Y2 H4C11 H6PD HACL2 HADHB HAGH HARS1 HAT1 HAUS1 HAUS5 HAUS8 HBA1 HBB HCCS HCFC1 HDAC1 HDAC2 HDAC6 HDLBP HEATR1 HEATR3 HECTD1 HERC4 HERC5 HEXB HIBADH HIBCH HIF1AN HINT1 HIP1 HK2 HLA-A HLA-B HLA-C HLA-DPB1 HLA-DRB1 HLA-E HLTF HM13 HMBS HMGB1 HMGB2 HMGB3 HMGCS1 HNRNPA0 HNRNPA1 HNRNPA2B1 HNRNPA3 HNRNPAB HNRNPC HNRNPD HNRNPF HNRNPH1 HNRNPL HNRNPLL HNRNPM HNRNPR HNRNPU HNRNPUL1 HOOK1 HP1BP3 HPF1 HPRT1 HRNR HS2ST1 HSD17B10 HSD17B11 HSD17B4 HSDL1 HSP90AA1 HSP90AB1 HSP90B1 HSPA14 HSPA1B HSPA5 HSPA8 HSPB1 HSPBP1 HSPD1 HSPE1 HSPE1-MOB4 HTATIP2 HUNK HUWE1 HYAL2 HYOU1 IARS1 IDE IDH1 IDH2 IDH3B IDH3G IDI1 IER3IP1 IFITM1 IGF1R IGF2BP1 IGF2BP2 IGF2BP3 IGF2R IGSF8 IKBIP ILF2 ILF3 ILKAP IMMT IMPA1 IMPDH2 INPP5B INPPL1 INSR INTS1 INTS13 INTS3 INTS7 INTS8 IPO11 IPO4 IPO5 IPO7 IPO8 IPO9 IQGAP1 IQGAP3 IREB2 IRGQ IRS4 ISCU ISOC2 IST1 ITCH ITGA2 ITGAV ITGB1 ITM2C ITPR1 ITPR2 ITPR3 ITSN1 IVD JAK1 JUN KALRN KANK1 KARS1 KAT7 KCNA5 KCTD10 KCTD3 KDM5B KEAP1 KGD4 KHNYN KHSRP KIDINS220 KIF1A KIF23 KIF2A KIF3A KIF4A KLC1 KLC4 KLHDC7B KMT2A KPNA2 KPNB1 KRT1 KRT10 KRT16 KRT9 KTN1 KYAT1 L2HGDH LACTB2 LAGE3 LAMA5 LAMB1 LAMC1 LAMP1 LAMP2 LAMTOR1 LAP3 LARP1 LARP4 LARP4B LARS1 LASP1 LBR LDB1 LDHA LDHB LEMD2 LEMD3 LENG8 LETM1 LGR4 LHX9 LIAT1 LIMA1 LLGL1 LLPH LMF2 LMNA LMNB1 LMNB2 LOC102724023 LONP1 LOX LPCAT1 LRBA LRP1 LRPPRC LRRC3 LRRC40 LRRC47 LRRC59 LRRC8A LRRFIP1 LRSAM1 LSG1 LSM12 LSM3 LSM4 LSM6 LSM8 LTF LTN1 LYN LYPLA1 LYPLA2 LYPLAL1 LYRM7 MACF1 MACROH2A1 MACROH2A2 MAD2L1 MAGEA4 MAGED1 MAGI3 MAGOH MAJIN MAN1A1 MAN1A2 MANF MAP1B MAP1S MAP2K2 MAP4 MAP4K4 MAPK1 MAPK10 MAPK14 MAPKAPK2 MARK2 MARK3 MARS1 MAT2A MATR3 MAZ MBLAC2 MBNL2 MCCC2 MCL1 MCM3 MCM4 MCM5 MCM6 MCM7 MCUB MDH1 MDH2 MDN1 ME1 MECP2 MEPCE METTL1 METTL21A METTL5 MFAP3 MFF MFN1 MFSD1 MGAT4B MGRN1 MGST3 MIA MIA2 MIA3 MIB1 MICALL1 MIF MINDY3 MIPEP MLEC MLF1 MLH1 MLST8 MMGT1 MMS19 MMUT MOB3A MOGS MON1B MORF4L1 MOV10 MPC2 MPHOSPH8 MPI MPP2 MPST MPZL1 MRC2 MRGBP MRI1 MRPL1 MRPL13 MRPL16 MRPL18 MRPL19 MRPL20 MRPL21 MRPL24 MRPL27 MRPL28 MRPL38 MRPL39 MRPL4 MRPL41 MRPL44 MRPL45 MRPL46 MRPL47 MRPL48 MRPL49 MRPL53 MRPL54 MRPS12 MRPS14 MRPS16 MRPS17 MRPS18A MRPS18C MRPS21 MRPS22 MRPS23 MRPS24 MRPS25 MRPS27 MRPS35 MRPS6 MRPS7 MRPS9 MRTO4 MSH6 MSMO1 MSN MSX2 MT-CO1 MT-CO3 MT-ND4 MT-ND5 MTA1 MTA2 MTAP MTARC1 MTCH1 MTCL2 MTDH MTERF3 MTHFD1 MTHFD1L MTHFD2 MTHFR MTIF3 MTMR6 MTOR MTPAP MTPN MTURN MTX1 MVD MYBBP1A MYBPC3 MYCBP2 MYDGF MYG1 MYH10 MYH13 MYH4 MYH6 MYH7 MYH9 MYL3 MYL6 MYO15A MYO1B MYO1C MYO1D MYO3B MYO6 MYSM1 NAA11 NAA38 NAA40 NAA50 NAB1 NACA NACA2 NAE1 NAIP NAMPT NANS NAP1L1 NAPA NAPG NARS1 NARS2 NAT1 NAT10 NAXE NBN NCAM1 NCAPD3 NCAPG NCAPH NCBP1 NCBP2 NCDN NCKAP1 NCOA5 NDFIP1 NDFIP2 NDUFA10 NDUFA5 NDUFA8 NDUFAF2 NDUFAF4 NDUFB10 NDUFB4 NDUFB5 NDUFB8 NDUFB9 NDUFC2 NDUFS2 NDUFS3 NDUFS4 NDUFS5 NDUFS6 NDUFS7 NDUFV1 NECAP2 NEDD4 NEDD8 NEK4 NEK7 NEK9 NELFB NEMF NF2 NFS1 NFU1 NGLY1 NHP2 NIBAN2 NIF3L1 NIPSNAP2 NIPSNAP3A NIT2 NKRF NLE1 NME1 NME1-NME2 NME3 NME4 NME7 NMT1 NNMT NNT NOA1 NOC3L NOC4L NOL11 NOLC1 NOMO2 NONO NOP16 NOP2 NOP56 NOP58 NPC1 NPC2 NPLOC4 NPM1 NPM3 NQO1 NRAS NRDC NRL NRSN2 NSA2 NSD1 NSFL1C NSMCE4A NSUN2 NSUN5 NSUN6 NT5DC2 NT5DC3 NTMT1 NTPCR NUBP2 NUCLEOLIN NUDC NUDCD2 NUDT12 NUDT19 NUDT5 NUDT9 NUF2 NUFIP2 NUMA1 NUP107 NUP153 NUP155 NUP160 NUP188 NUP205 NUP210 NUP214 NUP35 NUP37 NUP50 NUP62 NUP85 NUTF2 NXF1 OBSL1 OCLN OGDH OGT OLA1 OPTC OR51G1 ORC4 ORC5 ORMDL2 OSBP OSBPL9 OSGEP OSGEPL1 OSTM1 OTUB1 OTUB2 OTUD5 OTUD6B OTUD7B OXCT1 OXSR1 P3H2 P3H4 P4HA1 P4HB PABPC1 PABPC4 PABPC4L PABPN1 PACS1 PACSIN2 PACSIN3 PAF1 PAFAH1B3 PAICS PAK1IP1 PALS2 PAN2 PAPOLA PAPSS1 PARK7 PARN PBK PBRM1 PC PCBP1 PCBP2 PCCB PCGF6 PCK2 PCM1 PCMT1 PCNA PCNT PCNX3 PCOLCE PCYT2 PDCD10 PDCD11 PDCD6IP PDE12 PDF PDHB PDIA3 PDIA4 PDIA6 PDK3 PDLIM5 PDLIM7 PDPK1 PDPR PDS5A PDS5B PDXK PDXP PEBP1 PEF1 PEG10 PELP1 PES1 PEX1 PEX16 PEX6 PFAS PFDN1 PFDN2 PFKFB3 PFKL PFKP PFN1 PFN2 PGAM1 PGAM5 PGK1 PGLS PGM1 PGP PGRMC1 PGRMC2 PHB2 PHF2 PHF5A PHF6 PHGDH PHPT1 PI4K2A PI4KA PIGK PIGT PIK3C2A PIK3C3 PIK3CA PIN1 PIP5K1A PIP5K1C PIR PITHD1 PITPNB PITX2 PKM PKMYT1 PKP4 PLAA PLCB3 PLCXD1 PLD2 PLD3 PLEC PLEKHA5 PLOD2 PLPBP PLRG1 PLS1 PLSCR1 PMAIP1 PML PMM2 PMPCA PMVK PNKP PNP PNPT1 POFUT1 POLDIP2 POLI POLK POLR1A POLR1B POLR1D POLR1E POLR1F POLR2A POLR2D POLR2E POLR2G POLR3C POP1 POTEF POTEI POU3F3 POU4F3 PPA1 PPA2 PPAN-P2RY11 PPIA PPIB PPIF PPIG PPIL1 PPIL2 PPIL3 PPIP5K1 PPIP5K2 PPM1B PPM1F PPP1CA PPP1CC PPP1R14C PPP1R8 PPP2CA PPP2R5C PPP3CA PPP4R3A PPT1 PRCP PRDX1 PRDX3 PRDX4 PRDX5 PRDX6 PREB PRELP PRKAG1 PRKAR1A PRKCSH PRKDC PRKRA PRMT1 PROCR PRORP PRPF19 PRPF38B PRPF40A PRPF6 PRPF8 PRPS1 PRPS2 PRRC1 PRSS1 PSAT1 PSMA1 PSMA2 PSMA3 PSMA4 PSMA7 PSMB1 PSMB2 PSMB3 PSMB5 PSMB6 PSMC3 PSMC3IP PSMC4 PSMC6 PSMD1 PSMD10 PSMD11 PSMD12 PSMD14 PSMD2 PSMD4 PSMD6 PSMD7 PSMD8 PSME1 PSME3 PSME4 PSMG1 PSMG2 PSMG3 PSMG4 PSPH PTBP1 PTBP2 PTBP3 PTCD3 PTGES2 PTGES3 PTGR2 PTK7 PTPA PTPN11 PTPN23 PTRH2 PTTG1IP PUF60 PUM3 PWP2 PXDN PYCR1 PYGB PYGL QPCTL QPRT QTRT1 RAB10 RAB11A RAB11FIP5 RAB14 RAB18 RAB1A RAB21 RAB23 RAB35 RAB39B RAB3C RAB3GAP1 RAB3GAP2 RAB3IL1 RAB6B RAB7A RAB8A RABAC1 RABEP2 RABEPK RABGAP1 RABGGTA RABGGTB RAC1 RAC3 RACGAP1 RACK1 RAD18 RAD21 RAD23A RAD50 RAI14 RALGPS2 RAN RANBP1 RANBP2 RANBP3 RANBP6 RANGAP1 RAPH1 RARS1 RARS2 RASA3 RAVER1 RBBP4 RBBP7 RBFOX3 RBM12 RBM12B RBM14 RBM26 RBM3 RBM4B RBM7 RBM8A RBMX RBPJ RCBTB1 RCC1 RCC2 RCN1 RCN2 RCOR1 RDH11 RDH13 RDH14 RDX RECQL RELA RELCH RELL1 RER1 REST REXO4 RFC1 RFC2 RFC4 RFC5 RFLNB RHOA RHOG RHOT1 RICTOR RIF1 RIOK1 RIOK2 RLIG1 RMDN1 RMND1 RNASEH2B RNF114 RNF167 RNF181 RNF185 RNF2 RNF213 RNF25 RNF5 RNH1 RNPEP RNPS1 RO60 ROCK2 ROR2 RP2 RPA1 RPA3 RPF2 RPL10 RPL10A RPL11 RPL12 RPL13 RPL14 RPL15 RPL17 RPL18 RPL19 RPL21 RPL22 RPL22L1 RPL23 RPL23A RPL24 RPL26L1 RPL27 RPL27A RPL28 RPL29 RPL3 RPL30 RPL31 RPL32 RPL34 RPL35 RPL35A RPL36 RPL37 RPL37A RPL38 RPL39 RPL4 RPL5 RPL6 RPL7 RPL7A RPL7L1 RPL8 RPL9 RPLP0 RPLP2 RPN1 RPP30 RPP40 RPRD1B RPS10 RPS11 RPS12 RPS13 RPS14 RPS15 RPS15A RPS16 RPS17 RPS18 RPS19 RPS2 RPS20 RPS21 RPS23 RPS24 RPS25 RPS26 RPS27 RPS27A RPS28 RPS29 RPS3 RPS3A RPS4X RPS5 RPS6 RPS6KA3 RPS7 RPS8 RPS9 RPSA RPUSD3 RRAGB RRAGC RRBP1 RRM2B RRP1 RRP1B RRP36 RRP8 RRS1 RSL1D1 RSU1 RTCB RTL8A RTN3 RTN4 RTRAF RUNX3 RUSF1 RUVBL1 RUVBL2 S100A10 S100A4 SAAL1 SACM1L SAE1 SAMD1 SAMHD1 SAMM50 SAP18 SAP30 SAR1A SARM1 SARNP SBDS SBF1 SC5D SCAMP1 SCAMP2 SCAMP3 SCAMP4 SCAPER SCARB1 SCCPDH SCLY SCML2 SCO1 SCP2 SCRN2 SCYL1 SDAD1 SDC2 SDCBP SDF4 SDHA SDHC SDR39U1 SEC13 SEC16A SEC22B SEC23A SEC23B SEC31A SEC61A1 SEC61B SEC62 SEH1L SELENBP1 SELENOF SELENOI SENP3 SEPTIN11 SERBP1 SERINC1 SERPINB1 SERPINB6 SERPINF1 SET SETD1A SETD4 SEZ6L2 SF3A1 SF3A2 SF3B1 SF3B2 SF3B3 SF3B5 SFXN1 SGTA SH3BGRL3 SH3GL1 SH3PXD2B SHARPIN SIL1 SIN3A SKIC3 SKIC8 SKP1 SLC12A2 SLC16A4 SLC17A5 SLC19A1 SLC1A3 SLC1A4 SLC1A5 SLC20A1 SLC25A1 SLC25A11 SLC25A35 SLC25A5 SLC25A6 SLC26A11 SLC27A4 SLC29A1 SLC2A8 SLC35B2 SLC35F6 SLC38A1 SLC38A12 SLC38A2 SLC38A9 SLC39A10 SLC39A3 SLC3A2 SLC43A1 SLC4A2 SLC4A7 SLC5A3 SLC67A1 SLC6A6 SLC7A1 SLC7A2 SLC7A5 SLIRP SLIT1 SMAD4 SMARCA4 SMARCA5 SMARCC1 SMARCC2 SMARCD1 SMC1A SMC3 SMC4 SMCHD1 SMG1 SMG6 SMN1 SMPD4 SMS SMU1 SMYD3 SNAP23 SNAP47 SNAPC4 SNCA SNF8 SNRNP200 SNRNP40 SNRNP70 SNRPA SNRPB SNRPB2 SNRPD1 SNRPD2 SNRPD3 SNRPF SNRPG SNTB1 SNU13 SNX12 SNX27 SNX6 SOD1 SORD SPAG9 SPATS2L SPC25 SPCS1 SPCS2 SPG21 SPRTN SPRYD4 SPTBN1 SPTBN2 SPTLC1 SPTLC2 SQLE SRGAP2 SRM SRP14 SRP19 SRP54 SRP9 SRPK2 SRPRA SRPRB SRRT SRSF3 SRSF7 SRSF9 SSB SSBP1 SSR1 SSR3 SSR4 SSRP1 SSU72 ST13 STAM STAT3 STAT6 STAU1 STEAP2 STEAP3 STING1 STK26 STMN2 STOM STRBP STRN4 STT3A STT3B STUB1 STX3 STX4 STXBP1 STXBP3 SUCLG1 SUMF2 SUMO2 SUMO4 SUN1 SUPT5H SUPT6H SURF4 SUZ12 SYNCRIP SYNGR1 SYNM SYPL1 TAF15 TAF2 TAF5L TAF9B TAGLN TAGLN2 TALDO1 TAMM41 TARBP1 TARDBP TARS2 TATDN1 TBC1D15 TBC1D23 TBC1D2B TBC1D31 TBC1D4 TBCB TBCD TBCE TBK1 TBL3 TCAF1 TCEA1 TCEAL2 TCEAL4 TCEAL9 TCERG1 TCOF1 TCP1 TCP11L1 TDP2 TDRKH TEAD1 TELO2 TEX54 TFB2M THADA THG1L THNSL1 THOC1 THOC2 THOC3 THOC5 THOC6 THOP1 THRAP3 TIGAR TIMM44 TIMM50 TIMM8B TIPARP TJP1 TKT TLN1 TLN2 TM9SF3 TM9SF4 TMA16 TMBIM6 TMED3 TMED7-TICAM2 TMEM106B TMEM115 TMEM119 TMEM127 TMEM131 TMEM132B TMEM165 TMEM167B TMEM168 TMEM179B TMEM187 TMEM192 TMEM205 TMEM209 TMEM230 TMEM263 TMEM33 TMEM43 TMEM59 TMEM65 TMEM70 TMPO TMTC1 TMTC4 TMUB1 TMX1 TMX3 TNPO1 TNPO2 TNRC6C TOM1 TOM1L1 TOM1L2 TOMM20 TOMM22 TOMM40 TOMM7 TOP1 TOP1MT TOP2A TOP2B TOR1A TOR1AIP1 TOR1AIP2 TOR1B TOR3A TP53 TP53RK TPI1 TPM4 TPMT TPR TPT1 TRA2A TRABD TRAF6 TRAPPC1 TRAPPC10 TRAPPC13 TRAPPC14 TRAPPC3 TRIM16 TRIM25 TRIM28 TRIM32 TRIM44 TRIM77 TRIO TRMT1 TRMT10C TRMT112 TRMT1L TRMT2A TRMT5 TRMT6 TRMT61A TRPS1 TRPT1 TRRAP TRUB1 TSC2 TSC22D3 TSFM TSGA10 TSLIG3B TSN TSPAN10 TTC4 TTC5 TTC9C TTF2 TTI1 TTI2 TTK TTLL12 TTN TTYH3 TUBA1A TUBA1C TUBB TUBB4B TUBG1 TUFM TWF1 TWF2 TWIST2 TXN TXNDC12 TXNDC5 TXNDC9 TXNIP TXNRD2 TYW5 U2AF1 U2AF2 U2SURP UAP1 UAP1L1 UBA1 UBA3 UBA52 UBA6 UBC UBE2D3 UBE2E1 UBE2E3 UBE2K UBE2M UBE2N UBE2O UBE2T UBE2V2 UBE3C UBE4B UBL7 UBLCP1 UBQLN1 UBR2 UBR4 UBR5 UBTD2 UBTF UBXN1 UBXN6 UBXN7 UCHL1 UCK2 UFD1 UFL1 UGP2 UGT8 UHRF1 UNC45A UPF1 UPF2 UQCRC2 UQCRQ URB1 URB2 USF3 USO1 USP13 USP14 USP22 USP24 USP25 USP3 USP34 USP36 USP39 USP4 USP43 USP7 USP9X UTP11 UTP15 UTP18 UTP20 UTP25 UTP4 UTRN UXT VAMP2 VAMP8 VAPB VARS1 VAT1 VCL VCP VDAC2 VDAC3 VPS11 VPS13A VPS13C VPS28 VPS29 VPS35 VPS36 VPS45 VRK1 VTI1A VTI1B WARS1 WASHC5 WDR12 WDR26 WDR3 WDR33 WDR36 WDR41 WDR48 WDR5 WDR6 WDR70 WDR74 WDR76 WDR77 WDR82 WIZ WLS WWP1 XIAP XPC XPNPEP1 XPO1 XPO6 XPO7 XPR1 XRCC1 XRCC5 XXYLT1 YARS1 YARS2 YBX1 YES1 YIPF1 YLPM1 YOD1 YTHDC1 YWHAB YWHAG YWHAQ YWHAZ YY1 ZBTB33 ZC3H11A ZC3HAV1 ZC3HC1 ZFYVE28 ZMPSTE24 ZMYND8 ZNF146 ZNF24 ZNF346 ZNF384 ZNF451 ZNF462 ZNF654 ZNF787 ZNHIT6 ZPR1 ZRANB2 ZW10

Column: mmc6.xlsx-Sheet1-gene_id
Genes (270): ABHD14A-ACY1 ABRAXAS1 ADAM8 ADM AKAP9 ALDH1A1 ALPP ANK2 ANKRD12 APC ARHGEF3 ARID4B ATAD5 ATOSA ATRX BAZ2B BIRC2 BLTP1 BMP4 BOD1L1 BOLA2B BPTF BRCA2 C1QTNF7 C4B C7orf78 CALCRL CASP8AP2 CCDC186 CCDC87 CCDC88A CCL5 CCN1 CCN2 CD101 CD14 CD226 CD302 CDH13 CDK19 CENPE CENPF CENPQ CEP152 CEP162 CERKL CHD9 CHODL CMTM1 CNTNAP3B CNTNAP3C COL11A2 COL14A1 COL15A1 COL21A1 COL4A4 COL7A1 CPLX1 CRYBG3 CSAG2 CSRNP1 CTNND2 CWC22 CWF19L2 CXCL14 CXorf49B DDIT4L DDR2 DHRS2 DNTTIP2 DOCK11 DPT EEA1 ELMO3 EMB ENPP2 ENPP4 ESCO1 ESF1 ETAA1 ETV4 EXOC1L F10 FAM111B FBXO6 FGF7 FHL1 FMN1 FOS FSTL4 GABRB2 GCC2 GEM GLCCI1 GNGT1 GOLGA4 GOLGB1 GPC6 GPSM2 GRIA3 HKDC1 HMGN5 HS3ST6 HSD17B2 HSPA1A HSPA1B HSPA6 ICAM1 IFT81 IGFBP5 IGIP IL32 IRAK1BP1 JAKMIP2 JMJD1C KCNIP1 KCNT2 KCTD12 KIF20B KITLG KLF12 KLHL41 KRT4 KRT75 KRT8 KRT80 KSR1 KTN1 LARP7 LRRC17 LRRN3 LSAMP LUM MAGEA2 MAGED4B MAP1B MDFI MFNG MIPOL1 MIS18BP1 MNS1 MOBP MROH6 MSTN MT4 MX2 N4BP2 NAPRT NBPF10 NBPF14 NEDD9 NEMF NEXN NIPBL NPAT NSRP1 NWD2 OGFRL1 OGN OSBPL8 OSGIN1 PCDHA9 PCDHGB1 PCDHGB2 PCM1 PCP4 PDGFRB PDIA2 PHF3 PHLDA1 PHLDB2 PI15 PIK3C2A PIK3R3 PLPP3 PMS1 PNISR PPARGC1A PPP1R3A PREX2 PRKG1 PRLR PRUNE2 PTPN13 PTPN5 PYROXD1 RAB11FIP2 RB1CC1 RELB RERG RERGL RESF1 RIF1 ROBO2 ROCK1 ROCK2 RSF1 S100A5 SAMD9 SASS6 SBK2 SCRN3 SEMA3A SEMA3D SEMA3E SEMA6D SFRP4 SGCD SGO2 SLC38A2 SLC5A3 SLC7A11 SLIT1 SLK SMARCA1 SMC2 SMC3 SMC6 SMIM11 SPATA17 SPEF2 SPMAP2 SPOCK3 SPON1 SREK1 ST6GALNAC3 STC1 TAGLN TASOR TBC1D8B TCN2 TCP11 TERT TEX15 TGM1 THSD7A TMPRSS15 TMTC3 TNF TNFRSF12A TNFSF10 TNNC1 TOP2B TP53INP1 TPR TRIP11 TRPS1 U2AF1 UACA UBLCP1 UPF3B USP8 UTRN VGF WTIP XAGE1B ZEB1 ZHX1 ZNF146 ZNF260 ZNF268 ZNF292 ZNF302 ZNF441 ZNF567 ZNF638 ZNF644 ZNF737 ZNG1F ZSCAN30

Column: mmc6.xlsx-Sheet1-gene_name
Genes (270): ABHD14A-ACY1 ABRAXAS1 ADAM8 ADM AKAP9 ALDH1A1 ALPP ANK2 ANKRD12 APC ARHGEF3 ARID4B ATAD5 ATOSA ATRX BAZ2B BIRC2 BLTP1 BMP4 BOD1L1 BOLA2B BPTF BRCA2 C1QTNF7 C4B CALCRL CASP8AP2 CCDC186 CCDC87 CCDC88A CCL5 CCN1 CCN2 CD101 CD14 CD226 CD302 CDH13 CDK19 CENPE CENPF CENPQ CEP152 CEP162 CERKL CHD9 CHODL CMTM1 CNTNAP3B CNTNAP3C COL11A2 COL14A1 COL15A1 COL21A1 COL4A4 COL7A1 CPLX1 CRYBG3 CSAG2 CSRNP1 CTNND2 CWC22 CWF19L2 CXCL14 CXorf49B DDIT4L DDR2 DHRS2 DNTTIP2 DOCK11 DPT EEA1 ELMO3 EMB ENPP2 ENPP4 ESCO1 ESF1 ETAA1 ETV4 EXOC1L F10 FAM111B FBXO6 FGF7 FHL1 FMN1 FOS FSTL4 GABRB2 GCC2 GEM GLCCI1 GNGT1 GOLGA4 GOLGB1 GPC6 GPSM2 GRIA3 HKDC1 HMGN5 HS3ST6 HSD17B2 HSPA1A HSPA1B HSPA6 ICAM1 IFT81 IGFBP5 IGIP IL32 IRAK1BP1 JAKMIP2 JMJD1C KCNIP1 KCNT2 KCTD12 KIF20B KITLG KLF12 KLHL41 KRT4 KRT75 KRT8 KRT80 KSR1 KTN1 LARP7 LRRC17 LRRN3 LSAMP LUM MAGEA2 MAGED4B MAP1B MDFI MFNG MIPOL1 MIS18BP1 MNS1 MOBP MROH6 MSTN MT4 MX2 N4BP2 NAPRT NBPF10 NBPF14 NEDD9 NEMF NEXN NIPBL NPAT NSRP1 NWD2 OGFRL1 OGN OSBPL8 OSGIN1 PCDHA9 PCDHGB1 PCDHGB2 PCM1 PCP4 PDGFRB PDIA2 PHF3 PHLDA1 PHLDB2 PI15 PIK3C2A PIK3R3 PLPP3 PMS1 PNISR PPARGC1A PPP1R3A PREX2 PRKG1 PRLR PRUNE2 PTPN13 PTPN5 PYROXD1 RAB11FIP2 RB1CC1 RELB RERG RERGL RESF1 RIF1 ROBO2 ROCK1 ROCK2 RSF1 S100A5 SAMD9 SASS6 SBK2 SCRN3 SEMA3A SEMA3D SEMA3E SEMA6D SFRP4 SGCD SGO2 SLC38A2 SLC5A3 SLC7A11 SLIT1 SLK SMARCA1 SMC2 SMC3 SMC6 SMIM11 SPATA17 SPEF2 SPMAP2 SPOCK3 SPON1 SREK1 ST6GALNAC3 STC1 TAGLN TASOR TBC1D8B TCN2 TCP11 TERT TEX15 TGM1 THSD7A TMPRSS15 TMTC3 TNF TNFRSF12A TNFSF10 TNNC1 TOP2B TP53INP1 TPR TRIP11 TRPS1 U2AF1 UACA UBLCP1 UPF3B USP8 UTRN VGF WTIP XAGE1B ZEB1 ZHX1 ZNF117 ZNF146 ZNF260 ZNF268 ZNF292 ZNF302 ZNF441 ZNF567 ZNF638 ZNF644 ZNF737 ZNG1F ZSCAN30
